Source: Rummagene, which extracts columns of genes from supplementary tables. Genes are given as human symbols even where the study used another organism, and not in the table's order.

Genes (19): ADH1C, APC, BAAT, BRCA1, BRCA2, COL4A3, CYBB, DMD, F8, FKTN, GUSB, HSD17B1, MSLN, NF1, OAT, PDHX, RP2, RPS6KA3, U2AF2
Column: 42003_2023_Article_5322.nxml--Gene_Loci
Caption: are in charge of novel germline insertions, which may lead to genetic illness (Table **3**)  The association between repeats and human diseasesAPCBRCA1BRCA2MLVI2NF1F8U2AF65OATCOL4A3GUSBBAATMSLNADH1CHSD17B1FKTNDMDCYBBRP2PDHXRPS6KA3Androgen Receptor (AR) geneAdenomatous Polyposis Coli (APC) genethe intron 4 of the gene SPATA31FMR1 geneHTT exonHOXD13 exonDMPK 3’UTRFRAXA 5’UTRFRDA exonZNF9 intronATXN10 intronTK2/BEAN intronNOP56 intronC9orf72 intron

Paper: PMC10509279
